Paper: PMC12589838
Gene lists read by software from the paper's tables and supplementary files (Rummagene). Names were converted to human gene symbols, whatever the organism studied; row order is not kept.

Column: e-81-01008.nxml-Table_1-Atom
Genes (11): KRT1, KRT10, KRT14, KRT15, KRT16, KRT17, KRT18, KRT3, KRT4, KRT5, KRT9
